Paper: PMC7403317 (part 3 of 10)
Source: Rummagene, which extracts columns of genes from supplementary tables. Genes are given as human symbols even where the study used another organism, and not in the table's order.

Column: 41598_2020_69905_MOESM5_ESM.xlsx-3_2-Supplementary_table_3_2_Co-expression_patterns_of_four_lncRNAs_RNAs_up-regulated_with_mRNAs_in_Luminal_B_Coefficient_is_correlation_Pearson
Caption: MIR205HG and PCAT18 in both cohorts (R > 0.3 p-value < 0.05) (Supplementary data **3.1**)  Supplementary Data 3
Genes (2368): A1CF, A4GNT, AAMP, AAR2, AARD, AARS1, AASS, AATF, ABAT, ABCC5, ABCD2, ABCF3, ABCG2, ABHD11, ABHD16A, ABHD16B, ABHD2, ABHD4, ABLIM1, ABR, ABT1, ABTB2, ACAD11, ACAD9, ACAT1, ACAT2, ACER1, ACER2, ACKR2, ACKR3, ACOT13, ACOT7, ACOT8, ACP1, ACSL3, ACTN3, ACTR10, ACTR5, ACTRT2, ACVR1, ADAM32, ADAM7, ADAMTS3, ADAMTSL5, ADAT2, ADCK5, ADCY9, ADCYAP1R1, ADIPOR2, ADIRF, AFAP1L2, AFG2B, AGA, AGBL5, AGL, AGMO, AGTR1, AGXT, AHCYL2, AIMP1, AIMP2, AJUBA, AK6, AKAP1, AKAP10, AKAP11, AKR7A2, AKR7A3, ALDH18A1, ALDH5A1, ALDH6A1, ALDOA, ALG3, ALOX12B, ALYREF, AMD1, AMIGO2, AMZ2, ANAPC11, ANAPC15, ANK3, ANKRD13C, ANKRD22, ANKRD30A, ANKRD37, ANKRD39, ANKRD46, ANPEP, ANXA11, ANXA6, ANXA8, ANXA8L1, AOC3, AP1S1, AP3M2, APIP, APLP1, APLP2, APOBEC3G, APOC1, APOH, APOM, AQP1, AQP9, ARCN1, ARF5, ARHGAP9, ARHGEF1, ARHGEF3, ARHGEF7, ARHGEF9, ARID1A, ARID5A, ARL15, ARL16, ARL17A, ARL17B, ARL6IP1, ARMC3, ARSJ, ART3, ASB3, ASPH, ASPHD2, ASRGL1, ASTN2, ATAD2, ATAD5, ATF7, ATG14, ATG2B, ATG7, ATIC, ATL1, ATL2, ATOSA, ATOX1, ATP1B3, ATP5MG, ATP5MGL, ATP6V1C1, ATP6V1F, ATP6V1G2, ATP8B1, ATP8B3, ATP9A, ATXN3, AUP1, AURKA, AURKB, AVL9, B4GALNT3, B4GALT2, B4GALT7, B9D1, BACE1, BAG5, BARHL2, BASP1, BBX, BCAR3, BCAS3, BCL10, BCL2A1, BCL2L10, BCL9L, BCS1L, BDP1, BEGAIN, BEND3, BEST1, BIRC5, BLCAP, BLM, BLOC1S1, BLOC1S4, BLVRA, BMP2, BMPR2, BNC1, BOD1L1, BOLA2, BOLA2B, BOLA3, BOP1, BPIFB1, BPIFC, BPY2B, BPY2C, BRD10, BRDT, BRF2, BRINP2, BRIP1, BRPF1, BRWD1, BRWD3, BSG, BTBD2, BTBD7, BTNL3, C11orf42, C11orf68, C12orf43, C12orf71, C14orf39, C15orf62, C16orf90, C17orf58, C17orf67, C17orf75, C18orf21, C1GALT1, C1QTNF1, C1QTNF6, C1orf116, C1orf210, C1orf216, C1orf226, C2orf15, C2orf78, C3orf18, C5orf47, C6orf58, C8orf33, C8orf74, C8orf76, C9orf43, CA3, CABLES1, CACNB3, CACNG8, CACUL1, CADM1, CAGE1, CALB1, CALU, CAMK1G, CAMTA2, CAPN8, CAPRIN2, CAPZA2, CAPZB, CARD14, CARS2, CASK, CASP14, CASP3, CASZ1, CATIP, CATSPERQ, CAV1, CBFA2T2, CBX4, CBX5, CBX6, CBX8, CCBE1, CCDC110, CCDC126, CCDC141, CCDC142, CCDC144A, CCDC150, CCDC167, CCDC186, CCDC27, CCDC34, CCDC43, CCDC59, CCDC73, CCHCR1, CCL18, CCL8, CCNDBP1, CCNE2, CCNF, CCNG1, CCNG2, CCNT2, CCSAP, CCT2, CCT4, CCT6A, CCT7, CD22, CD69, CD72, CDC14A, CDC14B, CDC25C, CDC42BPB, CDC42EP5, CDC45, CDC6, CDC7, CDHR3, CDIN1, CDIP1, CDK12, CDK2AP2, CDK5RAP1, CDKAL1, CDKN2A, CDKN2AIP, CDRT15L2, CDYL, CEACAM19, CELA3A, CELF3, CELF4, CELF5, CENPE, CENPI, CENPO, CENPQ, CENPT, CENPW, CEP104, CEP128, CEP135, CEP152, CEP20, CEP290, CEP68, CES5A, CETN2, CFAP20DC, CFAP299, CFAP300, CFHR5, CGA, CGNL1, CHAD, CHAF1B, CHCHD4, CHCHD5, CHD1, CHD3, CHD6, CHD7, CHKA, CHMP2B, CHMP3, CHN2, CHRNA9, CHRNB2, CHST1, CHST15, CHST7, CHTF18, CHURC1, CIAO1, CIAO3, CIDEB, CIMAP1A, CIMIP2A, CIRBP, CKB, CLASP1, CLCF1, CLCN2, CLCN7, CLDN11, CLDN3, CLDN4, CLEC12A, CLEC3B, CLEC4C, CLIC6, CLN8, CLSTN1, CMAS, CMC2, CMPK1, CMSS1, CMTM2, CMTR1, CNBD1, CNBD2, CNEP1R1, CNGA1, CNIH3, CNOT8, CNTN3, CNTNAP2, COA1, COA3, COBL, COCH, COG1, COIL, COL17A1, COLEC12, COMMD4, COMMD6, COPZ1, COQ2, COQ6, COX11, COX14, COX5B, COX7A2, CPE, CPEB3, CPLANE1, CPOX, CPT1C, CPTP, CPXCR1, CRABP2, CRACD, CRCP, CREB3L1, CREB3L2, CREM, CRIM1, CRK, CRLF1, CRPPA, CRTC2, CRYGC, CRYGS, CRYZ, CSMD3, CSNK2B, CSRP1, CST11, CSTPP1, CT47A7, CT83, CTAGE6, CTBP2, CTDNEP1, CTH, CTNNA3, CTNNBIP1, CTNNBL1, CTSA, CTSE, CTSF, CTSL, CTTN, CTTNBP2NL, CWC25, CXCL5, CXCR2, CXXC5, CXorf49, CXorf49B, CXorf51B, CXorf65, CXorf66, CYBC1, CYBRD1, CYFIP2, CYP19A1, CYP2C18, CYP2R1, CYP46A1, CYP4X1, CYRIB, CYSLTR2, CZIB, DACH2, DAZ2, DAZ4, DAZL, DBNL, DBX1, DCAF12L2, DCAF13, DCAF6, DCBLD2, DCLK1, DCTN5, DDIT4, DDN, DDX24, DDX27, DDX46, DDX52, DDX6, DEFB104A, DEFB108B, DEFB113, DENND2B, DEPDC1B, DFFA, DGLUCY, DHCR24, DHX32, DHX35, DHX57, DIAPH2, DIO3, DIRAS1, DIXDC1, DKC1, DLK1, DLST, DMC1, DNAAF10, DNAH6, DNAH8, DNAI4, DNAJB2, DNAJB4, DNAJB6, DNAJC3, DNAJC5B, DNAJC8, DNAL4, DNM1, DNMBP, DNMT3A, DNPEP, DNTTIP1, DOCK1, DOCK10, DOCK7, DPH6, DPH7, DPP10, DPPA2, DPRX, DPY30, DRC8, DRGX, DSCAM, DSCC1, DSN1, DTNB, DTNBP1, DUSP26, DUSP4, DUSP6, DXO, DYNC1H1, DYNC2H1, DYNLL2, DYNLT1, E2F1, E2F5, E2F6, EARS2, EBAG9, EBLN1, ECE1, ECM1, EDEM2, EEF1A2, EEF1E1, EFCAB14, EFCC1, EFHD1, EFHD2, EFNB1, EFS, EHD2, EIF1B, EIF2AK1, EIF2AK4, EIF2B1, EIF2S2, EIF3B, EIF3E, EIF3H, EIF3J, EIF4A3, EIF4G3, EIF5B, EIF6, EIPR1, ELL2, ELL3, ELMO2, ELOVL1, EMC2, EMC4, EMC8, EMD, EME1, EML1, EMP2, ENDOU, ENPP3, ENTPD2, ENTR1, ENTREP1, ENY2, EPB41L5, EPCAM, EPHA4, EPHB4, EPHX4, EPM2AIP1, ERAL1, ERGIC3, ERICH6B, ERMAP, ESAM, ESRP2, ESYT1, ESYT2, ETF1, ETHE1, ETNK2, ETV6, EVC, EVL, EVX1, EXOC2, EXOC7, EXOG, EXOSC2, EXOSC4, EXOSC5, EXOSC9, EYA2, FAHD2A, FAHD2B, FAM111A, FAM114A1, FAM135A, FAM13C, FAM149A, FAM156A, FAM156B, FAM168A, FAM171A1, FAM171B, FAM184A, FAM209A, FAM20C, FAM217B, FAM221A, FAM221B, FAM3A, FAM89A, FAM91A1, FANCA, FANK1, FARP2, FARS2, FARSB, FASTKD4, FAXDC2, FBF1, FBLIM1, FBLN1, FBXL15, FBXL3, FBXO30, FBXO41, FBXO43, FBXO45, FBXO47, FBXO48, FBXO5, FBXW11, FBXW12, FBXW4, FCER1A, FCN3, FECH, FER1L6, FES, FETUB, FGD2, FGD4, FGD5, FGF10, FGF19, FGF2, FGF6, FGFBP3, FGGY, FIRRM, FITM2, FKBP14, FKBP1B, FKBP9, FKBPL, FKRP, FLAD1, FLRT2, FMN2, FMOD, FMR1NB, FNDC3A, FOS, FOXB2, FOXF1, FOXI1, FOXK1, FOXK2, FOXP4, FPR2, FRAT1, FRMD3, FRMD6, FRMPD1, FRMPD3, FTO, FUT3, FUT9, FXN, FXYD5, FYCO1, FYRD1, FZD1, G6PC3, G6PD, GAB4, GABARAP, GABRA1, GABRE, GABRG1, GABRG2, GABRG3, GABRR3, GAGE2D, GALK1, GALNT15, GALNT16, GALNT3, GALNTL6, GARNL3, GAS2L2, GATA4, GATA6, GATC, GATD3, GBE1, GBF1, GCKR, GCLM, GCNT2, GCSH, GDNF, GEMIN6, GGT1, GINS1, GINS4, GIP, GJA8, GK5, GLCE, GLDC, GLI4, GLIS1, GLMN, GLO1, GLRA2, GLRX2, GLT6D1, GLYATL3, GMEB1, GMFB, GMPPA, GMPR, GNAL, GNB1, GNB2, GNB4, GNG12, GNGT1, GNLY, GNPDA1, GOLGA5, GOLGA7, GOPC, GP1BA, GPALPP1, GPCPD1, GPER1, GPHN, GPLD1, GPN1, GPR139, GPR143, GPR153, GPR171, GPR174, GPR176, GPR180, GPR183, GPR27, GPR37L1, GPR62, GPRASP1, GRB10, GRHL2, GRID1, GRIK3, GRIN1, GRIPAP1, GRK1, GRPEL1, GSDMC, GSE1, GSN, GSPT1, GSTA2, GSTP1, GTF2A1, GTF2H5, GTF2IRD2, GTF2IRD2B, GTPBP4, GUCY1A1, GULP1, H1-2, H1-4, H2AC12, H2AC14, H2AC20, H2AZ2, H2BC15, H3C11, H4C13, H4C3, H4C6, H6PD, HACL1, HACL2, HAGH, HAS3, HAUS6, HCN2, HCRT, HDAC6, HDDC2, HDDC3, HDGF, HDIP1, HEATR3, HEPHL1, HERC3, HERC4, HERPUD2, HES5, HESX1, HEY2, HGH1, HHLA1, HIBADH, HINT1, HM13, HMCES, HMGN4, HMSD, HNRNPA1L2, HNRNPLL, HOMER1, HOXC10, HOXC11, HOXC12, HOXC13, HOXC4, HOXC5, HOXC6, HOXC8, HOXC9, HOXD1, HOXD11, HP1BP3, HPDL, HPRT1, HPS5, HPSE, HPX, HRH1, HROB, HSD17B6, HSFY1, HSFY2, HSPA12B, HSPA1A, HSPA1B, HSPA1L, HSPA9, HSPBP1, HSPD1, HSPE1, HUS1B, HYAL3, HYDIN, ICA1, ICMT, ID2, ID4, IDH3G, IDI2, IFI35, IFNA21, IFNL2, IFT140, IFT20, IFTAP, IGBP1, IGF2BP3, IGFBP4, IGFBPL1, IGFL4, IGHMBP2, IL17F, IL4I1, IL6ST, IL7R, ILDR1, INF2, INO80B, INPP5A, INPP5F, INSL5, INSR, INSYN1, INTS1, INTS12, INTS2, INTS6, IP6K3, IQCC, IQGAP1, IRF2, IRF5, IRF6, ISOC2, ITGA6, ITGAV, ITGB3, ITGB4, ITM2B, ITPKA, ITPR1, ITPRID1, IYD, IZUMO1, JMJD4, JMJD6, JPH1, KANSL2, KAT2A, KATNB1, KATNBL1, KAZN, KBTBD2, KCND3, KCNIP3, KCNIP4, KCNK15, KCNK17, KCNK5, KCNMA1, KCNN2, KCNQ5, KCTD20, KDM1A, KDM4B, KDM4E, KHDRBS1, KIAA1549, KIAA2013, KICS2, KIDINS220, KIF18A, KIF21B, KIF3C, KIF5C, KLC1, KLC4, KLF15, KLF8, KLF9, KLHDC1, KLHL2, KLHL8, KLRB1, KLRF2, KMT2A, KPNA2, KPNA6, KRABD2, KRT18, KRT19, KRT20, KRT27, KRT35, KRT5, KRT86, KRTAP10-8, KRTAP16-1, KRTAP25-1, KRTAP4-11, KRTAP8-1, KSR2, LAGE3, LAMB3, LAMC1, LAMC2, LAMC3, LAMP1, LAS1L, LASP1, LAT, LBX1, LCA5, LCA5L, LCE1F, LCE3B, LCE3C, LCMT1, LCN2, LDLRAP1, LEF1, LEMD2, LEPR, LGALS16, LGMN, LHX8, LIFR, LIG1, LILRA4, LILRB3, LIN54, LIPT2, LMF1, LMNA, LNP1, LPIN3, LRFN4, LRFN5, LRP10, LRP11, LRRC10B, LRRC28, LRRC31, LRRC40, LRRC42, LRRC47, LRRC75B, LRRIQ4, LRRN2, LRRTM4, LRTM3, LSG1, LSM1, LSM10, LSM2, LSM4, LSM5, LTF, LTV1, LY6G5B, LY75, LYAR, LYPD3, LYRM4, LYVE1, LZIC, MACF1, MACO1, MACROD1, MAD2L1, MAFA, MAG, MAGEB6, MAGEH1, MAGI3, MAGOH, MALSU1, MAMDC2, MAMLD1, MAP1LC3A, MAP2K4, MAP3K5, MAP3K6, MAP3K9, MAP4K1, MAPK10, MAPK1IP1L, MARCHF4, MARCHF5, MARK3, MAST4, MAT2A, MATCAP2, MBD3L4, MBOAT2, MBTPS1, MCC, MCM10, MCM3, MCOLN3, MCUR1, ME2, ME3, MED18, MED30, MEGF8, MEST, METRN, METTL1, METTL21A, METTL22, METTL2A, METTL2B, METTL5, METTL9, MFN1, MFN2, MGAM, MGP, MGST3, MICAL2, MICU1, MIDEAS, MIEN1, MIER1, MIF, MIF4GD, MIMS1, MINAR1, MIOS, MIS12, MIS18A, MISO1, MLLT3, MLST8, MMD, MMGT1, MMP10, MMP15, MN1, MOB1B, MOCS3, MOGAT2, MORF4L2, MORN2, MOSPD1, MPC2, MPDZ, MPG, MPHOSPH10, MPLKIP, MPP2, MPV17L2, MPZL3, MRC1, MRFAP1, MRGBP, MRM1, MRPL13, MRPL17, MRPL18, MRPL3, MRPL30, MRPL32, MRPL38, MRPL45, MRPL48, MRPL51, MRPS10, MRPS18B, MRPS23, MRPS24, MRPS28, MRPS7, MRS2, MS4A14, MS4A6E, MSI2, MSRA, MST1R, MSTO1, MT1HL1, MT2A, MT3, MTARC1, MTBP, MTCL2, MTDH, MTERF3, MTERF4, MTFR1, MTFR2, MTHFD2, MTHFR, MTIF2, MTMR14, MTNAP1, MTURN, MTX1, MUC20, MUC5B, MUL1, MUSK, MVB12B, MYBL2, MYC, MYEOV, MYL1, MYO16, MYOF, MYSM1, MZF1, MZT2B, NAA40, NABP1, NAGK, NAIF1, NAP1L5, NAPSA, NARF, NAT10, NAT9, NAV1, NBN, NBPF1, NBPF11, NBPF14, NBPF15, NBPF3, NBPF8, NBPF9, NCAPH, NCBP1, NCBP2, NCBP2L, NCKAP1, NCOA3, NDFIP2, NDRG4, NDUFA11, NDUFAB1, NDUFAF6, NDUFAF7, NDUFB1, NDUFB10, NDUFB9, NDUFS3, NDUFV3, NECAP2, NEDD1, NEGR1, NEIL3, NEK10, NEK6, NEK9, NELFCD, NELFE, NEO1, NEURL4, NFIB, NFIX, NFKB1, NFKBIA, NFS1, NGRN, NHLRC2, NICOL1, NIF3L1, NIFK, NIN, NIP7, NIPAL2, NIPAL3, NKAP, NKIRAS2, NKX3-1, NLGN3, NLRP14, NLRX1, NME1, NODAL, NOL10, NOL11, NOL6, NOL7, NOL8, NOL9, NOMO1, NOP2, NOP58, NOS1AP, NOSIP, NOX1, NOX5, NPAS4, NPB, NPC2, NPEPPS, NPHP3, NPHP4, NPLOC4, NPR2, NPTXR, NPY, NQO1, NR2C1, NR2C2AP, NRG4, NRIP2, NRP1, NRXN3, NSMCE2, NSUN5, NT5C3B, NTAN1, NTAQ1, NTF3, NTSR2, NUDCD1, NUDT1, NUDT14, NUDT16, NUMB, NUP153, NUP35, NUP43, NUP85, NUP88, NXPE3, NXT2, OARD1, OAT, OCRL, ODAD4, OGFOD2, OGG1, OGN, OLFM2, OLFML2A, OPN1LW, OPN1SW, OPN3, OPN5, OR10C1, OR10H3, OR10H5, OR10R2, OR10T2, OR11H12, OR11H2, OR11H7, OR13C5, OR2A25, OR2AG1, OR2F1, OR2G2, OR2H1, OR2T29, OR2V2, OR4A5, OR4B1, OR4F15, OR4K1, OR4M2, OR4S1, OR51B2, OR51B5, OR51Q1, OR52E2, OR52E4, OR52L1, OR52M1, OR52N4, OR5AN1, OR5AU1, OR5B21, OR5H2, OR5K4, OR5M1, OR5M11, OR6C6, OR6C75, OR6C76, OR6K3, OR6N2, OR7C1, OR7G2, OR7G3, OR8D2, OR8G5, OR9Q2, ORMDL3, OSBPL10, OSBPL5, OSBPL8, OSER1, OSGIN2, OSR2, OSTF1, OTOP3, OTUD6B, OTULINL, OTX1, OXLD1, OXNAD1, P4HA2, PABIR1, PABPC1L, PABPC1L2A, PABPC4L, PACC1, PAFAH1B1, PAFAH1B2, PAGE4, PAIP2, PAK1, PAK1IP1, PALB2, PALMD, PAM16, PARL, PCDH19, PCED1B, PCSK7, PCTP, PDE11A, PDE2A, PDE4A, PDE8B, PDHX, PDIA6, PDK2, PDK4, PDLIM4, PDLIM5, PDS5B, PDSS1, PDZD8, PDZK1IP1, PDZRN3, PELI2, PEMT, PER3, PES1, PEX1, PEX11A, PEX14, PEX3, PEX39, PFDN4, PFDN6, PFKFB1, PFKFB2, PFKFB4, PGAP2, PGBDF, PGCKA1, PGD, PGK1, PGM1, PGS1, PHACTR4, PHF13, PHF19, PHF2, PHKB, PHLDB2, PHTF2, PI3, PIEZO1, PIEZO2, PIGF, PIGN, PIGT, PIGU, PIK3R4, PINLYP, PIP, PIR, PITPNA, PKD2L2, PLA1A, PLAC9, PLAT, PLB1, PLCG1, PLCH1, PLCZ1, PLEK2, PLEKHA8, PLEKHF2, PLEKHG3, PLEKHG4B, PLEKHM3, PLIN1, PLIN5, PLK1, PLK2, PLLP, PLOD1, PLS1, PLXNA2, PLXNB3, PMM2, PNKP, PNLDC1, PNMA6A, PNO1, PNPT1, POLR1F, POLR1G, POLR2H, POLR2K, POLR3E, POLR3G, POTEC, POTED, POTEE, POTEF, POTEG, POTEH, POTEI, POTEM, POU2AF2, PP2D1, PPARD, PPAT, PPCDC, PPFIBP2, PPIA, PPIAL4A, PPIAL4C, PPIAL4D, PPIAL4E, PPIAL4F, PPIAL4G, PPIL1, PPM1B, PPM1H, PPP1CA, PPP1R13L, PPP1R3B, PPP1R8, PPP2CB, PPP2R2D, PPP2R5A, PPP2R5C, PPP5C, PPT1, PRDM14, PRDM15, PRDM2, PREX2, PRIM2, PRKAA1, PRKAG1, PRKCG, PRKCZ, PRKDC, PRKRA, PRND, PROSER1, PRPF31, PRR11, PRR15L, PRSS23, PRSS37, PRTFDC1, PRXL2C, PRY, PRY2, PSEN1, PSMA2, PSMA5, PSMA6, PSMA7, PSMA8, PSMB2, PSMB3, PSMC3IP, PSMC4, PSMD1, PSMD10, PSMD11, PSMD12, PSMD14, PSMD2, PSMD7, PSMG1, PSMG3, PTDSS1, PTH1R, PTPN1, PTPN2, PTPN21, PTPRCAP, PTPRM, PTPRN2, PTPRT, PTRH2, PUF60, PUM1, PUS1, PVR, PXT1, PYCR1, PYY, QSOX1, QTGAL, RAB23, RAB30, RAB34, RAB5IF, RAB6A, RAC1, RAD18, RAD21, RAD51, RAD51AP1, RAD51C, RAE1, RAI2, RALA, RALGAPA2, RALGAPB, RAMAC, RANBP6, RANBP9, RAP1B, RAP1GAP2, RAPGEF5, RARG, RASA1, RASGRP1, RASL10B, RB1, RB1CC1, RBFOX2, RBIS, RBL1, RBM12, RBM12B, RBM20, RBM38, RBM39, RBM43, RBM7, RBP4, RCBTB1, RCL1, RCOR1, REC8, RECQL4, REEP6, REN, REPS2, RERE, REX1BD, REXO2, REXO4, RFC4, RFESD, RFPL1, RFX1, RFX4, RFX6, RFXANK, RGPD8, RGS1, RGS14, RHBDF2, RHOBTB1, RHOH, RHOT2, RHOU, RIC8B, RIIAD1, RILP, RIMKLA, RIMS1, RIMS4, RINL, RIOK1, RIOK3, RIPPLY3, RMDN1, RMDN3, RMI2, RNASE1, RNASEH1, RNASEH2C, RNF11, RNF114, RNF13, RNF144A, RNF181, RNF187, RNF212B, RNF214, RNF220, RNF34, RNFT1, RNFT2, ROMO1, ROPN1, RPA4, RPAIN, RPAP2, RPE, RPGR, RPL11, RPL12, RPL22, RPL30, RPL36, RPN2, RPP21, RPP40, RPRD1A, RPS25, RPS6KA2, RPTOR, RPUSD1, RRN3, RRP1, RRP9, RSAD1, RSL1D1, RTBDN, RTN4IP1, RUNDC3B, RUNX1, RUVBL2, RWDD4, RXFP2, RXRG, S100A16, SACS, SAMD8, SAPCD1, SAT1, SATL1, SAV1, SAYSD1, SCAND1, SCARB1, SCG2, SCG3, SCG5, SCGB1D1, SCML4, SCN11A, SCNN1B, SCNN1G, SDF4, SDHD, SDK1, SDR16C5, SEC11C, SEC23IP, SEC31A, SEC61G, SEL1L, SEMA3G, SEMA4G, SEMA5A, SENP7, SEPHS2, SERBP1, SERINC5, SERPINA1, SERPINB5, SERPINF2, SERPINI2, SERTAD4, SESN2, SESN3, SETD3, SETD6, SF3B5, SFXN5, SGCD, SGK3, SGMS1, SGPP2, SH2D2A, SH3GL3, SH3GLB1, SH3PXD2A, SH3RF1, SHANK1, SHC4, SHF, SHISA9, SHISAL1, SHLD1, SHROOM1, SHROOM2, SIAE, SIDT1, SIDT2, SIGLEC1, SIK2, SIK3, SIMC1, SIRT5, SIRT7, SIX1, SIX4, SIX6, SKA1, SKI, SKIC2, SKP1, SLBP, SLC12A1, SLC13A2, SLC13A3, SLC17A2, SLC17A9, SLC19A1, SLC20A1, SLC20A2, SLC22A17, SLC22A24, SLC25A1, SLC25A13, SLC25A19, SLC25A25, SLC25A27, SLC25A32, SLC25A4, SLC25A43, SLC26A4, SLC27A4, SLC2A13, SLC35A2, SLC35B1, SLC35C1, SLC35D2, SLC35F6, SLC35H1, SLC38A6, SLC3A2, SLC41A2, SLC44A5, SLC47A1, SLC49A3, SLC4A1AP, SLC4A4, SLC5A6, SLC6A9, SLC7A5, SLC8A3, SLC9A4, SLC9A6, SLC9B1, SLC9D1, SLFN12L, SLFN13, SLIT2, SLIT3, SLITRK5, SLPI, SLX1A, SLX4, SMAD3, SMAD9, SMAGP, SMARCA2, SMARCA5, SMARCAL1, SMG8, SMUG1, SMYD1, SMYD5, SNAPC5, SNCG, SNRPA1, SNRPC, SNRPD1, SNRPG, SNX13, SNX17, SNX18, SNX19, SNX22, SOD1, SORL1, SORT1, SOS1, SOWAHB, SOX15, SOX2, SOX4, SOX5, SPAG4, SPANXA1, SPANXA2, SPARCL1, SPART, SPATA1, SPATA18, SPATA25, SPATA2L, SPATA6, SPATA7, SPATC1L, SPCS3, SPDYC, SPEN, SPIN2A, SPINK8, SPMAP2, SPMIP2, SPMIP5, SPMIP7, SPPL2C, SPRED1, SPRY2, SPSB3, SPTAN1, SPTBN1, SPTLC2, SQLE, SRA1, SREBF2, SRP19, SRPRB, SRRM1, SRSF4, SRSF5, SRSF6, SSB, SSMEM1, SSTR2, SSU72, ST14, ST3GAL3, ST7, ST8SIA6, STAMBP, STARD3NL, STAT6, STEAP2, STEEP1, STIM2, STIP1, STK11, STK3, STK38L, STK4, STOX1, STOX2, STPG1, STRIP2, STX1B, STXBP4, STXBP5, STYK1, SUB1, SUCLA2, SUGP2, SULT1A4, SULT1B1, SULT4A1, SUPT20H, SUPT4H1, SURF4, SUV39H2, SYCP3, SYN2, SYNC, SYNGR1, SYNGR2, SYNPO2, SYT17, SYTL2, SZRD1, TAB2, TAC3, TACO1, TACR1, TAF1, TAF11, TAF1C, TAF2, TAF4B, TAF6, TAF6L, TAF7L, TAFA3, TAGLN2, TATDN2, TATDN3, TAX1BP1, TAX1BP3, TBC1D14, TBC1D22B, TBC1D31, TBC1D4, TBC1D7, TBC1D8, TBCEL, TBL1X, TBL1Y, TBL2, TBL3, TBR1, TCF23, TCHP, TCIRG1, TCN1, TCP1, TDO2, TDRD6, TEAD4, TECPR2, TEDC2, TEK, TELO2, TENM2, TENT4B, TERF1, TES, TESC, TEX14, TEX22, TEX30, TFAP2D, TFF1, TFR2, TGIF2, TGM2, TH, THAP8, THAP9, THEMIS, THPO, THRSP, THUMPD3, THYN1, TIAM1, TICAM1, TICRR, TIGD7, TIMELESS, TIMM17A, TIMM17B, TIMM50, TIMM8A, TLCD1, TM2D2, TM4SF19, TM9SF2, TMC3, TMCC1, TMCO4, TMED4, TMED5, TMEFF1, TMEM125, TMEM147, TMEM161B, TMEM17, TMEM182, TMEM184C, TMEM192, TMEM208, TMEM223, TMEM245, TMEM247, TMEM40, TMEM59, TMEM63C, TMEM70, TMEM74B, TMEM97, TMPRSS11B, TMSB15A, TMTC2, TMX2, TMX4, TNFSF11, TNFSF18, TNIK, TNIP1, TNIP3, TNNI3, TNS4, TOMM34, TOMM40, TOP1, TP53INP2, TP53RK, TP63, TPD52, TPD52L1, TPD52L2, TPD52L3, TPI1, TPP2, TPRG1, TPRG1L, TPRKB, TPRN, TPT1, TRAF3, TRAF3IP2, TRAFD1, TRAIP, TRAK1, TRAP1, TRHR, TRIM13, TRIM29, TRIM37, TRIM52, TRIM6, TRIM64, TRIM64B, TRIM8, TRIM9, TRIO, TRIP10, TRIP11, TRIP13, TRMT2B, TRMT61B, TRNP1, TRPC4AP, TRPV5, TRUB1, TSACC, TSEN2, TSGA10IP, TSPAN12, TSPAN17, TSPAN18, TSPAN3, TSPAN6, TSPAN9, TSPYL2, TSSK1B, TSSK6, TTC22, TTC27, TTC31, TTC39B, TTC7B, TTF2, TTI1, TTLL1, TTLL3, TTLL6, TTLL7, TTN, TTPAL, TUB, TUBA3D, TUBGCP2, TUSC1, TWSG1, TXNDC8, TYW2, TYW5, UBE2C, UBE2D4, UBE2F, UBE2L6, UBE2M, UBE2O, UBE2QL1, UBE2U, UBE2V2, UBE3C, UBE4B, UBQLN4, UBTD2, UBXN6, UCHL3, UCP1, UGT2B28, ULK2, UNC45B, UNC5A, UNC5B, UNG, UPF3B, UQCC2, UQCC4, UQCC6, URAD, URB2, URI1, USF2, USP1, USP22, USP31, USP33, USP46, USP48, USP51, UTP18, UTP23, UTP6, UTS2B, UVSSA, VAMP3, VAMP7, VANGL2, VBP1, VCF1, VGLL4, VILL, VMA12, VMP1, VN1R5, VPS25, VPS26B, VTI1B, VWA2, VWA3A, VWA5A, VWC2, WASF2, WASL, WBP1L, WDR11, WDR12, WDR20, WDR4, WDR41, WDR43, WDR46, WDR49, WDR53, WDR64, WDR70, WDR74, WDR77, WDR87, WDR90, WDSUB1, WDTC1, WHR1, WLS, WNK4, WNT2B, WNT3A, XAGE1B, XAGE2, XIRP2, XPNPEP1, XPO5, XPO6, XPOT, XYLT1, YAE1, YAP1, YARS1, YBX3, YEATS4, YIF1A, YIF1B, YKT6, YPEL2, YPEL5, YTHDF2, YWHAB, YWHAZ, ZBBX, ZBTB10, ZBTB16, ZBTB20, ZBTB38, ZBTB4, ZBTB40, ZBTB41, ZBTB43, ZBTB48, ZC2HC1B, ZC3H12B, ZC3H15, ZC3H7A, ZC3H7B, ZC4H2, ZCCHC2, ZDHHC1, ZDHHC14, ZDHHC20, ZDHHC21, ZFAND5, ZFP3, ZFP36L1, ZFP36L2, ZFP69, ZFX, ZFYVE1, ZFYVE21, ZKSCAN7, ZNF132, ZNF16, ZNF169, ZNF185, ZNF20, ZNF214, ZNF248, ZNF251, ZNF296, ZNF302, ZNF322, ZNF335, ZNF33A, ZNF35, ZNF354C, ZNF385C, ZNF385D, ZNF391, ZNF410, ZNF419, ZNF426, ZNF430, ZNF431, ZNF439, ZNF440, ZNF444, ZNF449, ZNF480, ZNF485, ZNF506, ZNF507, ZNF517, ZNF543, ZNF548, ZNF586, ZNF606, ZNF608, ZNF611, ZNF626, ZNF630, ZNF69, ZNF697, ZNF701, ZNF706, ZNF728, ZNF75A, ZNF76, ZNF763, ZNF776, ZNF782, ZNF79, ZNF805, ZNF808, ZNF814, ZNF831, ZNF860, ZNF91, ZNG1A, ZNG1B, ZNG1E, ZNHIT1, ZNHIT3, ZNRD2, ZRANB1, ZSCAN12, ZSCAN31, ZSCAN5A, ZSWIM1, ZW10, ZWILCH, ZXDA

Column: 41598_2020_69905_MOESM5_ESM.xlsx-3_2-Unnamed_4
Caption: MIR205HG and PCAT18 in both cohorts (R > 0.3 p-value < 0.05) (Supplementary data **3.1**)  Supplementary Data 3
Genes (771): A4GNT, ABCC5, ABCD2, ACAD11, ACAD9, ACER1, ACER2, ACSL3, ACTN3, ACTR10, ACTR5, ACTRT2, ADAMTS3, ADCY9, ADIPOR2, AFAP1L2, AGA, AJUBA, AK6, AKAP10, AKR7A2, AKR7A3, ALDH18A1, ANAPC15, ANKRD13C, ANKRD37, ANXA6, ANXA8, ANXA8L1, AP1S1, APOBEC3G, ARF5, ARHGAP9, ARHGEF1, ARHGEF3, ARHGEF7, ARHGEF9, ARSJ, ASB3, ASRGL1, ASTN2, ATAD2, ATAD5, ATG7, ATOSA, ATP9A, AVL9, B4GALNT3, B4GALT2, B4GALT7, B9D1, BACE1, BASP1, BBX, BCAR3, BCL10, BDP1, BEST1, BLCAP, BLOC1S4, BMP2, BOD1L1, BRD10, BRIP1, BRPF1, BRWD3, BSG, C11orf68, C16orf90, C1GALT1, C1orf116, C1orf210, C3orf18, C9orf43, CABLES1, CACNB3, CACNG8, CADM1, CALB1, CALU, CAPZA2, CAPZB, CARS2, CASK, CASP3, CASZ1, CBFA2T2, CBX5, CCBE1, CCDC110, CCDC141, CCDC144A, CCDC27, CCNT2, CCSAP, CD69, CDHR3, CDK12, CDK2AP2, CDK5RAP1, CDKN2A, CDKN2AIP, CDRT15L2, CELA3A, CELF5, CEP104, CEP128, CEP152, CEP290, CHD1, CHD3, CHD6, CHMP2B, CHMP3, CHRNB2, CHST15, CHST7, CLASP1, CLCF1, CLN8, CLSTN1, CMPK1, CMTM2, CNGA1, CNIH3, CNTN3, COBL, COG1, COLEC12, COMMD6, COPZ1, CPE, CPLANE1, CPTP, CRACD, CREB3L2, CRLF1, CRPPA, CRTC2, CRYGC, CRYGS, CRYZ, CSRP1, CSTPP1, CTAGE6, CTH, CTNNA3, CTNNBIP1, CTNNBL1, CTSF, CTTN, CXCL5, CXorf49, CXorf49B, CXorf65, CXorf66, CYFIP2, CYP2C18, CYSLTR2, DAZL, DBNL, DBX1, DCAF6, DCBLD2, DCLK1, DDIT4, DDN, DDX46, DEFB108B, DEFB113, DFFA, DHX35, DIO3, DLK1, DMC1, DNAH6, DNAI4, DNAJB4, DNAJC3, DNAJC8, DNAL4, DOCK10, DOCK7, DPRX, DSN1, DUSP26, DUSP4, EBLN1, EDEM2, EFCAB14, EFNB1, EFS, EHD2, EIF2AK1, EIF4G3, ELL2, ELOVL1, ENDOU, ENTPD2, ENTREP1, EPB41L5, EPHB4, EPHX4, EPM2AIP1, ERMAP, ESYT1, ESYT2, ETHE1, EXOG, EYA2, FAM111A, FAM114A1, FAM135A, FAM156A, FAM156B, FAM209A, FAM221A, FARP2, FBLIM1, FBXO30, FBXO43, FBXO47, FBXW11, FCN3, FECH, FETUB, FGD2, FGF10, FGF2, FGF6, FGGY, FIRRM, FITM2, FKBP14, FKBP1B, FKBP9, FKRP, FMR1NB, FOS, FOXB2, FOXK1, FOXP4, FRMD3, FRMD6, FTO, FUT3, FXN, GAB4, GABRE, GALNTL6, GAS2L2, GATC, GBE1, GCNT2, GDNF, GLIS1, GLMN, GLT6D1, GMEB1, GNB1, GNB2, GNB4, GNG12, GNLY, GOPC, GPALPP1, GPHN, GPR171, GPR174, GPR180, GPR183, GPR27, GRB10, GRIN1, GRIPAP1, GRK1, GRPEL1, GSE1, H2AZ2, H3C11, H4C13, H4C6, H6PD, HACL1, HAUS6, HCN2, HDGF, HERPUD2, HES5, HEY2, HIBADH, HMSD, HNRNPLL, HOXC4, HOXC6, HOXD11, HROB, HSD17B6, HYAL3, ICA1, ICMT, IFNA21, IGFBPL1, IGFL4, IGHMBP2, IL4I1, IL6ST, IL7R, INPP5F, INSL5, INTS1, IP6K3, IRF5, ITPR1, ITPRID1, KBTBD2, KCNIP3, KCNK15, KCNK5, KCTD20, KHDRBS1, KIAA1549, KIAA2013, KIF21B, KIF3C, KIF5C, KLF8, KLF9, KLRB1, KPNA6, KRABD2, KRT86, KRTAP10-8, KRTAP4-11, KSR2, LAMP1, LAS1L, LASP1, LBX1, LCA5, LCE3B, LEF1, LEPR, LGALS16, LIPT2, LMNA, LRRC10B, LRRC40, LRRC47, LRRN2, LSM5, LY75, LYPD3, LYVE1, LZIC, MAFA, MAGEB6, MAGI3, MAP1LC3A, MAP3K6, MAP3K9, MAP4K1, MARCHF4, MARCHF5, MATCAP2, MBOAT2, MBTPS1, MCC, MCOLN3, MED18, MEGF8, MFN2, MICU1, MINAR1, MIOS, MIS12, MMGT1, MMP10, MMP15, MN1, MOB1B, MPC2, MPLKIP, MRC1, MRFAP1, MRPL48, MRPL51, MS4A6E, MST1R, MTERF4, MTHFD2, MTMR14, MTNAP1, MVB12B, MYEOV, MZT2B, NABP1, NBPF3, NCKAP1, NDFIP2, NDUFA11, NEURL4, NFKBIA, NIFK, NIPAL3, NLRP14, NODAL, NOL8, NOL9, NPEPPS, NPHP3, NPHP4, NR2C1, NTAQ1, NTSR2, NUDT14, NUDT16, NUP88, NXPE3, OAT, OGFOD2, OGG1, OLFML2A, OPN1LW, OPN3, OR10H3, OR10R2, OR13C5, OR2A25, OR2F1, OR2G2, OR2H1, OR2V2, OR4K1, OR52E2, OR52M1, OR5K4, OR5M1, OR6C76, OR6K3, OR7C1, OR7G3, OR8G5, OSER1, OXNAD1, P4HA2, PABPC4L, PDE11A, PDE8B, PDK4, PDLIM5, PEX11A, PEX14, PFKFB1, PFKFB2, PGCKA1, PGD, PGM1, PHACTR4, PHF13, PHKB, PHTF2, PIEZO1, PIEZO2, PLCG1, PLEKHA8, PLIN1, PLK2, PLOD1, PLS1, PLXNB3, PNKP, PNLDC1, PNMA6A, POLR1F, POTEC, POTED, POTEE, POTEF, POTEG, POTEH, POTEI, POTEM, POU2AF2, PPFIBP2, PPIA, PPIAL4A, PPIAL4C, PPIAL4D, PPIAL4E, PPIAL4F, PPIAL4G, PPM1B, PPM1H, PPP1CA, PPP1R13L, PPP1R3B, PPP1R8, PPP2CB, PPP2R5A, PPT1, PRKRA, PROSER1, PRR15L, PRY, PRY2, PSMA2, PTPN2, PTPN21, PTPRCAP, PUM1, PXT1, PYCR1, RAB23, RAB6A, RAC1, RAD18, RAD51AP1, RALA, RALGAPB, RAP1B, RAPGEF5, RARG, RASGRP1, RASL10B, RB1, RBM39, RBP4, RCL1, REC8, REEP6, REPS2, REXO2, RGS1, RGS14, RHOBTB1, RHOU, RIC8B, RIMS4, RIOK3, RIPPLY3, RNASEH1, RNF187, RNF220, RNF34, ROPN1, RPA4, RPAIN, RPGR, RPL22, RPL36, RUNDC3B, RWDD4, S100A16, SAPCD1, SAT1, SCG2, SCG5, SCGB1D1, SCML4, SCN11A, SCNN1B, SCNN1G, SDK1, SDR16C5, SEC31A, SEC61G, SEMA5A, SENP7, SERBP1, SERTAD4, SESN2, SF3B5, SFXN5, SGK3, SGMS1, SGPP2, SH2D2A, SH3RF1, SHROOM2, SLC13A2, SLC13A3, SLC20A1, SLC22A24, SLC25A25, SLC2A13, SLC35C1, SLC38A6, SLC44A5, SLC6A9, SLC9A6, SLC9D1, SLFN12L, SNX13, SNX18, SNX22, SORT1, SOWAHB, SOX15, SOX4, SOX5, SPATA1, SPCS3, SPEN, SPPL2C, SPTBN1, SREBF2, SRP19, SRSF4, SRSF6, SSTR2, SSU72, ST3GAL3, ST7, STARD3NL, STK4, STPG1, STXBP4, STXBP5, SUCLA2, SULT4A1, SURF4, SYCP3, SYNC, SYNPO2, SZRD1, TAF1, TAF6, TAFA3, TAGLN2, TATDN2, TAX1BP1, TBC1D14, TBC1D4, TBC1D8, TCF23, TCHP, TCIRG1, TEAD4, TENM2, TERF1, TEX22, TEX30, TFR2, THEMIS, THPO, THUMPD3, TICAM1, TIGD7, TM4SF19, TM9SF2, TMCC1, TMCO4, TMED4, TMEFF1, TMEM125, TMEM161B, TMEM192, TMEM40, TMEM59, TMEM74B, TNIP1, TNIP3, TNS4, TOP1, TPP2, TPRG1L, TPRKB, TPRN, TRAF3IP2, TRAK1, TRIM52, TRIM6, TRIM9, TRIP10, TRNP1, TRPC4AP, TSEN2, TSGA10IP, TSPAN3, TSPAN6, TSPAN9, TSPYL2, TSSK1B, TTC7B, TTLL1, TTLL3, TTLL6, TTLL7, TTN, TTPAL, TUBA3D, UBE2D4, UBE2QL1, UBE4B, UBQLN4, UBXN6, UCHL3, UCP1, ULK2, UNC45B, URI1, USP1, USP22, USP33, USP51, UVSSA, VAMP3, VWA3A, WASF2, WASL, WDR41, WDR70, WDTC1, XYLT1, YAE1, YARS1, YKT6, YPEL5, YTHDF2, YWHAB, ZBBX, ZBTB41, ZBTB43, ZBTB48, ZC3H7B, ZC4H2, ZDHHC1, ZDHHC14, ZDHHC20, ZDHHC21, ZFAND5, ZFX, ZNF169, ZNF185, ZNF248, ZNF296, ZNF302, ZNF35, ZNF354C, ZNF385C, ZNF419, ZNF480, ZNF485, ZNF507, ZNF543, ZNF548, ZNF586, ZNF606, ZNF608, ZNF611, ZNF697, ZNF701, ZNF75A, ZNF776, ZNF782, ZNF79, ZNF805, ZNF808, ZNF814, ZNF831, ZNF91, ZNG1A, ZNG1B, ZNG1E, ZNHIT1, ZSCAN12, ZSCAN31, ZSCAN5A, ZSWIM1, ZXDA
